Paper: PMC9549625
Gene lists read by software from the paper's tables and supplementary files (Rummagene). Names were converted to human gene symbols, whatever the organism studied; row order is not kept.

Column: 13578_2022_908_MOESM2_ESM.docx-0-Gene_Symbol
Caption: CXCR7 is highly expressed in many cancers and has predominantly pro-metastatic roles in cancer [**2**]  Additional file 2: Table S1. The significantly upregulated genes in HCT116LV-CXCR7 vs. HCT116Control. Table S2. The significantly upregulated and downregulated miRNAs in HCT116LV-CXCR7 vs. HCT116Control. Table S3. The sequences of siRNAs and miRNAs. Table S4. The sequences of primers for RT-qPCR
Genes (33): B3GALT5 B3GNT9 CDK3 CIMIP7 CORO7 CRYBB2 DCLK1 DLL4 EID2B ERMAP FAT4 FNDC11 HSD17B13 IL1B IRF9 KCNMB4 KLF9 LTB4R MAGEB1 MC1R NRG1 PTP4A3 RASA4 RNFT1 SCUBE1 SLC16A6 SLC2A11 ST8SIA6 SULT1A4 TM4SF18 VIM ZBTB22 ZEB1
